Paper: PMC12778108
Source: Rummagene, which extracts columns of genes from supplementary tables. Genes are given as human symbols even where the study used another organism, and not in the table's order.

Column: medi-105-e46856-s001.xlsx-Supplementary_Table_S1-gene
Genes (477): APOE, MECP2, NPPA, NR4A2, ADAMTS13, NR3C2, CLN3, CXCL8, AFF4, FLNA, NAGLU, F9, TGFB1, ACE2, NCF1, EDNRB, SCN1B, SFTPC, C3, VEGFA, LDB3, DYNC2H1, SLC37A4, CAV3, IL10, PLG, LPL, SLC17A5, CXCL12, GUCY1A1, ALB, CP, GBE1, HBB, PHYH, THBD, BMP2, TARDBP, CCR5, ITGAM, CYBA, PROM1, CASP3, NFKB1, MYH11, PSAP, ECE1, PTPN22, KCNJ2, SOD1, STAT1, AR, ABL1, GJA1, HNRNPA2B1, TRPM4, AARS1, RBM20, CLCN5, MED25, NAGA, NDP, ATM, SERPINA1, MAPK1, HAND2, TNF, MT-CYB, TSC2, IGF1, G6PD, FABP3, CCL2, JAK2, SELE, NIPSNAP3B, INS, ITPKC, TBX1, FBN2, C4A, OLR1, VCAM1, ENG, RPL36A-HNRNPH2, NF1, PITX2, ATXN2, ERBB2, PSEN1, TUG1, ANKRD1, PHOX2B, GALC, MT-ND1, SMAD3, JUP, UCHL1, RYR2, CELA2A, ACE, CFTR, KRAS, VDR, SCN5A, PON1, ANK2, HP, F10, SCO2, PIK3CA, MBL2, IL6, NOD2, IL12B, LAMA2, ITCH, TLR2, PLAT, AGTR1, PPARG, NKX2-6, STAT3, F3, FLNC, LAMP2, NPC1, PTCH1, TNFRSF11B, KCNA5, MT-CO1, PSEN2, ZFPM2, CAV1, MMP3, ZIC3, IL13, AGER, MYL2, IL1R1, LIPC, TNNT2, RNF213, ALMS1, HCN4, APOC3, GP1BA, PRKG1, EDN1, ADRB2, HSPG2, APOA5, TAFAZZIN, TGFBR2, HLA-A, VCL, RBP4, CACNA1C, KCNJ11, CYP2C19, NCF2, MYH9, F7, SPP1, IL23R, MTHFR, MAPT, MYPN, NR2F2, DOCK6, UMOD, FLT4, TGFB3, IL4, ACTA1, F5, MMACHC, NEFL, TBX5, ABCC8, BMPR2, PIK3C2A, HFE, APC, IL17A, SDHB, TCAP, ATP2A2, MEF2A, GYG1, IL1A, IFNG, CXCR4, HS3ST1, EDN3, GDF1, COMT, SLC22A5, BRCA2, GLB1, F2, TMEM43, IL1RN, CDKN2A, NRAS, POLG, CDKN2B, BMP4, APOA2, KCNE2, APOB, LDLRAP1, TRPV4, HTT, HIF1A, GPT, PYGM, GAA, CFH, TNFRSF11A, JAG1, CD40, BRCA1, BMP6, HMOX1, AGT, CD36, PEX7, FBN1, ELANE, IRS1, STXBP2, TBX20, LPA, SLC25A4, GLA, CYP27A1, IL2, ADM, PYGL, PNPLA2, LITAF, SGCD, CD4, ABCA3, PON2, MMP9, HBA1, IDUA, GATA6, MB, FOXP3, ACVRL1, ELN, GNAS, NKX2-5, GNB3, PLA2G6, SELP, CRP, ABCA1, SMAD4, F11, GATA5, LIPA, ABCG5, CLCN1, MEF2C, COL3A1, BRAF, PRKCSH, CYBB, ICAM1, SERPINC1, HMGCR, GBA1, SQSTM1, EGFR, SOCS1, TF, PPARGC1A, PINK1, NOS3, PCSK9, RYR1, TGFB2, BCL2, PKD1, HLA-DRB1, PKHD1, FGF2, PPARA, PECAM1, KDR, SMARCA4, HLA-DQB1, FGA, LDLR, SOD2, TGFBR1, MARS1, SPG11, FIG4, HRAS, NPY, IL1B, POMGNT1, ENPP1, GFAP, FLT1, APOA1, HSPB1, TAB2, COL5A1, PEX6, ITGB3, GNE, SMPD1, LTA, MT-ATP6, MMP1, CBS, CASQ2, F12, REN, HLA-DQA1, ABCA4, PLA2G7, ADIPOQ, CSRP3, BDNF, HTR2A, ABCB1, EDNRA, COG2, MYH6, NODAL, BAG3, LRP6, DNM2, ADRB1, PARK7, HNF1B, GDNF, SBF2, ADAM17, KCNE1, ATXN3, TTN, SEC63, IFT140, SURF1, VHL, KCNJ5, SOS1, ALDH2, TPM1, LMNA, APP, PRKAR1A, KNG1, PTEN, ABCC6, CX3CR1, PTGS2, MYH7, CLU, PLXND1, FCGR2A, COL4A2, MYO5B, CCL5, TNFRSF1A, LGALS3, RAF1, CST3, NHLRC1, NOTCH1, TBX4, WT1, RETN, WDPCP, NPC2, MYBPC3, LCAT, AKT1, MEFV, CTLA4, CTNNB1, PKP2, PMP22, GATA3, FGFR1, KIT, DMD, MT-ND5, F8, AGL, ABCC9, ANGPT2, SMAD2, ATP7A, TRIM2, PRKAG2, IL2RA, KALRN, TIMP1, ACTN2, TERT, KCNQ1, MTTP, EPO, GYS1, MTR, HSPD1, P2RY12, TP53, DES, GATA4, MME, G6PC1, NOS2, MAPK14, MTOR, NCF4, DTNA, ESR1, NPPB, FN1, DSG2, CAT, TG, DSP, VWF, PHKA2, ACTC1, ACTA2, LOX, KCNH2, HAND1, SMAD6, MAP2K1, COL2A1, MMP2, CD40LG, ABCG8, COL4A1, TTR, CETP, MPO, IL18, TNNI3, BSCL2, FAS, TLR4, GJA5, SORL1, COL1A1, POLGARF, HLA-B, RERE, F13A1, PRKN, PTPN11, VCP, MFN2, TSC1, FGF23, PLN, EMD, NLRP3, COL4A4, SERPINE1, HSPB8, LRP5, LEP, COL1A2

Column: medi-105-e46856-s001.xlsx-Supplementary_Table_S2-SYMBOL
Genes (117): CTNNB1, KCNQ1, AR, TP53, COMT, HMGCR, ESR1, PSEN1, STAT1, FABP3, VDR, EGFR, IL6, HRAS, FLT1, PLA2G7, P2RY12, KCNA5, MAPK1, MAPT, KNG1, VCAM1, TERT, PSEN2, ABL1, FGFR1, SELE, F3, ACE, GAA, ECE1, JAK2, RBP4, CYP2C19, TNNI3, UCHL1, PYGL, ITGB3, BRAF, BCL2, STAT3, MAPK14, MPO, NOS2, KCNJ11, TNNT2, MAP2K1, PPARA, CASP3, SELP, PTGS2, ACE2, ERBB2, IL2, NFKB1, ALDH2, KCNE1, PON1, F9, F13A1, TNF, MMP1, NR3C2, LIPC, ADRB2, APP, G6PD, PTPN22, ELANE, ADAM17, POLG, HTR2A, PPARG, VCP, EDNRA, SERPINE1, TRPV4, MME, F11, HIF1A, MMP9, ATM, CFTR, ICAM1, CETP, F10, AGTR1, VEGFA, TTR, FLT4, PTPN11, REN, MTOR, KDR, NLRP3, SCN5A, IL1B, GYS1, NRAS, PLG, RAF1, KIT, HLA-DRB1, F2, SLC37A4, PIK3CA, MMP3, AKT1, LGALS3, MMP2, ABCB1, KCNH2, EDNRB, PLAT, TGFBR1, FGF2, PYGM

Column: medi-105-e46856-s001.xlsx-SupplementaryTable_S3_Target-Target
Genes (879): PLA2G7, KCNH2, UCHL1, PTPN11, CTSB, AGPAT2, HTR2B, GPR35, MMP16, STAT3, ADAMTS4, FKBP1A, HTR6, DYRK1B, ERBB2, CYP2D6, TUBB1, FGF1, EPHA3, PDE5A, LRRK2, MMP8, ILK, CPB2, HIF1A, HSD17B14, DAPK1, FABP1, DAO, ADORA3, PPP5C, LIPC, AVPR2, SLC5A1, APEX1, SLC6A9, GABRA2, MTNR1A, ACHE, TYRO3, ELANE, NQO1, PIK3CD, PIM3, PTPN2, MAP3K9, OGA, GSTP1, LIPE, HSP90AA1, PTGER4, SYK, TRPA1, NAAA, ITGB7, GRM5, BRD2, TTR, MGMT, CA2, JAK2, PGF, PSENEN, ADRA1D, AKR1C3, PDE2A, DNMT3B, PTP4A1, CAMK2B, HDAC10, GLI2, SELP, ROCK1, CCNE2, MAOB, PIN1, MCL1, TDO2, NOX4, YARS1, CDK6, ATP12A, LANCL2, DRD1, PDE4B, CD81, NFKB1, EIF4H, ADRB2, POLG, TMPRSS15, RHOA, HSD11B2, ICAM1, FPGS, DNM1, CDC25C, CDC7, C3AR1, CCR9, HCRTR1, PTPRC, GC, ERN1, OXER1, MMEL1, CCNC, GNPAT, CA14, HAO1, ATIC, PRKCQ, EPHA2, DGAT2, PTGS1, PSMB5, LAP3, GART, IKBKE, MAPK9, KDM3A, RASGRP3, PRLHR, VCAM1, TRPV4, TLR9, PABPC1, RORC, CCR8, FOLR1, NAMPT, LYPLA1, DNMT1, F3, CHRM1, ALOX5AP, NR4A1, HRAS, AKR1B1, CYP3A4, GRIK1, GABRA1, F2R, MGAT2, HRH1, CCND1, TOP2A, KLK2, NPY1R, HMGCR, LDHA, COMT, PSEN2, RPS6KB2, ERBB4, ARG1, IKBKB, CTSL, MCHR1, CTSK, CYP19A1, FLT1, ODC1, P2RY6, SLC28A3, PARP10, MGLL, CDK8, CYP2C19, DCTPP1, ADK, CYP24A1, SSTR1, NAALAD2, SLC5A11, PARP2, CTSA, SLC46A1, CMA1, STAT6, GALR2, FDFT1, HPGDS, CAPN1, MTOR, CDC25B, ADORA2A, CFD, ESR1, CD38, EPHB4, WNT3A, PSEN1, DHCR7, SLC22A12, LIMK1, SCN9A, MAP3K8, PIM1, AMPD3, CHRM4, MKNK1, ITGB3, HTR1B, CCNT1, PNP, CDK2, GPBAR1, CCNA1, CXCR1, LIPG, BRAF, HAO2, PDE7A, FAAH, NQO2, REN, FYN, PLA2G4A, GLO1, PTAFR, ADCY1, EIF4E, ITGAL, EZH2, SSTR4, RARA, HSD11B1, S1PR1, PLK4, JUN, CXCR3, PTGES, CES1, ATM, CCKAR, KCNK9, GRM8, PDCD4, SLC10A2, SLC6A4, LARS1, CTSH, EDNRB, VEGFA, TXK, PKN1, GABRA5, KLK5, TNK2, CNR1, TACR1, GRIK2, TBK1, IGF1R, TNF, VDR, CA13, RET, TNNC1, ABL1, HCK, CYP11B1, HRH4, NPC1L1, KCNJ11, ENPEP, PRKCD, ALOX15, IL2, MAP2K1, CLK2, GABRA4, CDK5R1, SLC6A15, CYP1B1, LIMK2, F13A1, LTB4R, EPHA6, AGTR1, CPB1, DRD4, GAA, PTPN13, ANPEP, SLC5A2, CCNB3, NTRK1, SSTR5, IL6, SLC10A1, NEK2, YWHAG, EPHB3, ITGAV, AMD1, BCHE, SI, ADORA2B, ESRRA, AMPD1, ITGA5, ACLY, RBP4, FLT4, APP, P2RY11, NOS1, LGALS3, MC3R, LYN, KDM6B, SLC13A5, TGM1, SCD, UGT2B7, PDE4D, JAK3, SRD5A2, CALCA, AXL, PER2, PTPN22, EP300, CREBBP, NUAK1, MPO, EPHA1, ADRA1A, LCK, MAP3K5, ITGB1, TACR3, RAP1A, HDAC3, SPHK2, SOAT2, CASP2, ADAM17, MMP9, ACE2, CTSV, PLK2, CTSE, TNNI3, FUCA1, FGF2, OXTR, IL1B, NEU4, SERPINE1, RARB, CSNK2A2, NCSTN, NR3C1, P2RX7, CASP3, QPCT, CTSD, WEE1, CRHR1, INSR, HCAR2, PDE1B, CAPN2, P4HTM, RPS6KB1, AKR1C2, PRKCA, OPRD1, FASN, TERT, TNKS, VAV1, PRKCE, DHFR, JAK1, GCGR, PTPRF, MKNK2, TBXA2R, GABBR1, SLC22A6, PTPRG, BLK, TSPO, ADRA2C, DPP4, GRIN2B, NOS2, MAPK3, CLK1, TGM2, DCK, CCR3, NCOR2, SELE, TYMS, CDA, NR1I2, RXRA, SQLE, PCSK7, PDE9A, CA6, APH1A, FOLR2, TNNI3K, FFAR1, DGAT1, TYK2, MAP3K14, CPT2, SIRT1, ACP1, AKT2, APH1B, HCRTR2, NR5A1, PIK3CB, CPA1, HSD17B3, HSD17B2, OPRL1, POLA1, CPT1A, F2, PLA2G10, EPHX2, AKR1C4, PTP4A2, KCNJ1, NCOR1, GNRHR, NR1H2, MMP13, CA5A, FTO, EGFR, MAPKAPK2, STS, CCR2, CFTR, SLC2A1, SERPINA6, GLS, PDE6D, WNT3, RPS6KA5, PDF, PIK3R1, MMP2, PON1, GPR18, P2RY12, PGR, TKT, FNTA, GRM1, CTNNB1, HK2, FGR, ADAMTS5, CAPNS1, KDM5A, MGAM, S1PR2, CHRNA7, GPR88, NEU2, MTAP, CASP8, KDM4D, PTGES2, LGALS7, PDE1C, CA1, NTSR1, FKBP5, CHKA, MET, EIF2AK2, CACNA2D1, CSNK2A1, GPR139, EBP, MDM4, PPP1CC, PTGDR, FNTB, MMP1, GPR119, KCNQ3, GSR, HDAC7, MMP3, AMY2A, HPRT1, ADORA1, GSTA1, HTR2A, CACNA2D2, HSPA8, ITGA4, FABP3, PYGM, MAPK1, BACE2, AKR1B10, CA7, CHRM5, AMPD2, P2RY1, P2RY4, TTL, ABCC1, NPY2R, PLK1, GRM2, DRD3, COQ8B, TREH, CHEK1, HDAC2, PTGDR2, SRD5A1, HTR1A, EGLN1, NR1I3, CDK4, KCNQ2, PTP4A3, CYP26A1, FBP1, PTGER3, MTNR1B, TNNT2, GPR55, SORT1, PTGER2, PLA2G1B, ADCY10, DHODH, CASP1, PPP2CA, CAMK2D, HLA-DRB1, MOGAT2, SHBG, MAPK12, FOLH1, RORA, HSPA5, ICMT, MMP7, ST6GAL1, SRC, HSF1, PDE10A, TAS2R31, MAPK10, NAE1, RXRG, AR, IL6ST, HPSE, NR3C2, CETP, RXRB, CDK9, LTA4H, MAG, NEU3, UTS2R, CTRC, KIT, XDH, POLD1, PPARA, CHRM3, GRK6, ABCG2, DRD2, BDKRB1, NTRK2, HTR2C, HDAC4, ALPL, BCL2L1, SLC16A3, VARS1, CES2, CYP17A1, FPR2, ENPP2, GABRB2, CA12, LDHB, TRPV1, FABP5, PTGFR, C5AR1, EPHA4, MC1R, SLC6A5, PTPN1, SLC6A2, MC4R, PLG, HTR7, ITPR1, INCENP, THRA, TYR, CBR1, PDPK1, IDO1, SLC19A1, ADRA2A, ALDH2, PIK3CA, CAMKK2, HDAC9, GCK, PRKCB, ERAP2, TAAR1, CYP11B2, RPA1, PTPRS, SIGMAR1, DYRK1A, CYP1A1, ROCK2, MYLK, CCKBR, ENGASE, NR1H3, CCNE1, THRB, PRCP, RPS6KA3, CXCR2, AURKA, TRPM8, ALOX5, P2RX3, CDK5, RARG, BRD4, PI4KB, PARP1, GABRB3, PGA5, NR1H4, PPM1A, PLEC, DAGLA, TYMP, KDM5B, MMP14, FLT3, TGFBR1, S1PR3, MAOA, ECE1, AHR, IGFBP5, CYP26B1, OPRK1, CNR2, SCN5A, ADA, PTPN6, BCL2, ALK, HSP90AB1, FABP4, MDM2, ACACB, KIF11, ACACA, PREP, PTK2, PAM, NMUR2, MAP3K7, AKT1, PLA2G2A, SLC6A3, PTGS2, KDM4A, GSK3B, GSK3A, CTSS, CASP6, AOC3, MMP12, VCP, ITK, NPY5R, ATP2A1, CDK1, TTK, MPG, MIF, SCN10A, SMO, GYS1, EPHA5, KDR, SLC28A2, GLRA2, IDE, MME, PGD, PTGIR, PIK3C2G, GRM3, G6PD, PPARD, RAF1, CCNA2, AGTR2, EPAS1, AHCY, KCNQ1, NADK, CA5B, ERAP1, CCNB2, F2RL1, CLK4, CCR1, HDAC11, SIRT2, SHH, UBA2, PDGFRA, CALCRL, METAP2, GRB2, SREBF2, BCL2A1, TACR2, SF3B3, BCAT2, BRD9, ASNS, PLA2G5, ASAH1, EPHB2, ELAVL1, CA9, CYP51A1, MAPK8, PDE4A, EPHX1, PRKCG, CASP7, HDAC1, FPR1, SAE1, PDGFRB, CHRM2, GAPDH, CYP1A2, TP53, CDC25A, ABCB1, KDM4C, PIK3CG, ITGB2, LYPLA2, PFKFB3, MAPK14, LSS, RORB, KCNA3, PRSS1, BDKRB2, GBA1, FGFR1, PTK6, AKR1A1, LGALS9, GSTM1, SLC29A1, ITGA2, CA4, NLRP3, TK1, TEK, HSPA1A, BCL2L2, OPRM1, NEK6, KCNK3, PRKCH, SOAT1, GABRG2, SNCA, CSK, HSD17B1, PRKDC, F9, AMY1A, F10, ADRA2B, PPM1B, CYP2C9, GLI1, BACE1, GALR1, HK1, HDAC8, BMX, KCNE1, CPT1B, SLC37A4, PTGER1, GABRA6, ESR2, P2RY2, KDM4E, IGFBP3, IMPDH2, IMPDH1, ALOX12, BRD3, SSTR3, SSTR2, HDAC6, KLK1, PPP1CA, PGK1, CALM1, NRAS, PYGL, STAT1, G6PC1, KNG1, MPI, GLUL, POLB, PLAT, MAP2K2, PDE4C, HRH3, F11, IARS1, SELL, PIM2, TRHR, KCNA5, BTK, CSF1R, EDNRA, CA3, GSTM2, IDH1, CCNB1, TNKS2, MAPT, TBXAS1, PPARG, AKR1C1, AVPR1A, GLRA1, IRAK4, GABRA3, GRIK3, YES1, TOP1, KCNMA1, NPEPPS, AURKB, ACE

Column: medi-105-e46856-s001.xlsx-Supplementary_Table_4-Target
Genes (837): TLR9, PTGDR, MDM2, MGLL, PLA2G2A, GSTM1, DYRK1A, ASAH1, CCR1, KIT, CDK4, GSTA1, EPHA6, FDFT1, HDAC11, FGR, MAPK1, CYP17A1, NTRK2, JAK1, SORT1, HRH3, OPRM1, PDE6D, MAP3K5, ALOX5AP, NTSR1, NRAS, TMPRSS15, ATM, GRIK2, CLK1, IL6, CASP3, AMD1, LYN, GSTP1, PTGER4, HSF1, PTGER3, GLUL, CYP19A1, DAO, DGAT1, NEU2, NQO2, LGALS9, FGF1, RASGRP3, EPHB3, MAPK12, MDM4, NUAK1, HDAC2, LRRK2, MME, SLC6A3, CTSA, MAG, CCR3, MAP3K8, SOAT2, LIMK2, ADAMTS5, KCNMA1, VARS1, CTSS, CASP7, PTPRG, RAP1A, HIF1A, GAPDH, GRM8, CA4, PTGER2, CLK2, PDCD4, CDA, TGM1, ALOX15, ACP1, MET, FAAH, CSK, P2RY2, FABP5, RXRG, PTPN22, HTR1B, GYS1, S1PR2, MMP9, ACACB, TXK, ATP12A, NR1H2, POLG, FGFR1, UGT2B7, PNP, KLK5, PTPRF, F2, TKT, PTK2, TYK2, SLC5A11, EGFR, F10, MTOR, GALR2, KDR, EGLN1, HMGCR, GPR18, DHODH, THRA, GCK, PLK2, QPCT, DRD1, NEK6, MGAT2, ENGASE, PLEC, GPBAR1, GPR139, PPM1A, CASP2, AURKB, CA1, GNRHR, SLC16A3, LAP3, CA5B, MTNR1A, ADAMTS4, BCAT2, AKR1C2, EPHA1, TRPV1, MAOB, CTSD, CA9, SIRT1, SLC10A1, PABPC1, PDE1B, ERAP2, TYRO3, PTPRS, VDR, PKN1, TNK2, EDNRA, AGTR2, F11, YES1, CHRM4, MMP12, PTGES2, GRIK1, CA3, MMP16, P2RY12, SHH, PRKCE, HPSE, ENPP2, THRB, FLT4, MC4R, FLT3, PCSK7, ICAM1, MAP3K9, ITGAL, NOS2, CYP11B2, SLC28A2, AKT1, BLK, AKR1C1, TBK1, PTK6, IMPDH2, ACLY, MMP13, SSTR5, FASN, CDK6, CALM1, AMPD3, TYMS, MAOA, BRD9, MMEL1, CTSB, CD81, PIM2, FKBP5, F2RL1, CPA1, ACE, ALDH2, SLC6A9, CPT2, F3, CCR9, ADCY1, REN, TYMP, FPR2, MOGAT2, CYP1B1, IGFBP5, CYP1A1, HDAC6, TOP1, PDE4A, VAV1, DNMT3B, CTSV, SNCA, PTGES, PTPN6, TOP2A, SELE, TDO2, MMP3, FOLR2, SSTR3, AURKA, TACR1, PREP, FLT1, P4HTM, NAMPT, PDE1C, CASP6, BRD4, F13A1, RHOA, IDH1, NAE1, PDE4C, HRAS, RPS6KB2, PPP1CA, HRH1, FBP1, CDC25B, PRLHR, ANPEP, CTSE, PIM1, JAK2, HDAC10, CA6, ICMT, EPHX2, PLG, CES1, ITK, BDKRB1, HTR7, LARS1, IGF1R, ASNS, RORA, PDF, KDM4A, CTSH, PTGDR2, FOLR1, ALK, CETP, AMY1A, MAPK3, HSD17B2, AKR1B1, PTP4A2, IDE, LGALS3, EPAS1, ERBB4, HAO2, SLC22A6, NPY1R, CA5A, CACNA2D2, GABRA1, PRKCG, BCHE, P2RX3, DCK, GPR55, TNF, PDPK1, CTSL, CCNB1, LTA4H, RPS6KA5, MYLK, TYR, UTS2R, NPY2R, IDO1, LYPLA1, P2RY6, ABCG2, EPHA2, GLS, NR4A1, CAMKK2, MC3R, DAPK1, SLC6A5, ODC1, CSNK2A1, CCKAR, LSS, PON1, CYP2D6, HCRTR1, EPHB2, INSR, NR1H4, TP53, NOS1, FABP1, GCGR, CAMK2B, MPO, BACE1, PIK3CG, CRHR1, GRM2, BCL2L2, CHRM3, TRHR, PIK3R1, CCR8, PRCP, CDC7, ERAP1, KDM6B, KIF11, KCNJ11, PTGIR, WNT3A, NR3C1, PLA2G10, PTPN1, IMPDH1, GPR35, ADRA2C, NR1H3, HSPA5, FKBP1A, SI, KDM5B, EIF4E, NPEPPS, NTRK1, CLK4, ACE2, SLC5A2, BACE2, LYPLA2, EIF2AK2, SPHK2, TNKS2, ADORA1, EZH2, GLI1, CES2, ADORA2A, CDK8, SCN10A, PTGER1, HSD17B14, MAPK9, HRH4, GLRA2, SRC, GSTM2, VCP, CASP8, CHRNA7, CXCR3, ADCY10, PLA2G7, TRPV4, TBXA2R, SLC5A1, TNKS, PPARD, ADRA1A, ILK, GRB2, F2R, PDGFRA, BCL2L1, MCL1, MTNR1B, PLA2G4A, PIK3CB, PPP1CC, BMX, ITPR1, FUCA1, PLA2G1B, MAP2K2, GSK3B, SRD5A2, CCNT1, COQ8B, FTO, PSMB5, MTAP, CCR2, AKR1C3, MAPK14, MC1R, AMPD2, SYK, FGF2, XDH, PDE7A, GRIN2B, ESRRA, GLO1, PIM3, LGALS7, YWHAG, RORB, HDAC3, CDK1, CDK5, HK1, JAK3, ADRA2A, CNR1, KCNH2, CSF1R, PIK3CD, MMP1, CYP26B1, GRM3, CAMK2D, IL6ST, GRM5, LIPE, TNNI3K, CA13, PRKCD, CYP11B1, PRKCQ, SLC6A2, NEU3, RPA1, KCNQ2, KCNK3, GABBR1, CBR1, NAALAD2, CYP2C19, WNT3, PGR, SLC6A4, PPP2CA, EPHA4, GART, AKR1C4, PRKDC, CA12, C3AR1, RORC, MGAM, PARP2, AGTR1, ESR1, CYP51A1, SLC19A1, EDNRB, TAAR1, IRAK4, SLC13A5, OGA, HTR2A, CALCA, UCHL1, PLK4, F9, PDE4D, GRM1, KCNA5, LTB4R, ALPL, PDE9A, GNPAT, LDHB, ALOX12, TEK, ELANE, PTGS2, LIMK1, NPC1L1, KNG1, RXRA, GPR88, GRIK3, SLC10A2, IGFBP3, P2RY4, NQO1, ABL1, GSR, CACNA2D1, CXCR1, CFD, TREH, RPS6KA3, NAAA, DNM1, CYP1A2, PRKCB, KCNA3, SSTR4, CDK9, S1PR1, FPR1, TTL, NFKB1, PIN1, HSD17B3, ADAM17, KCNK9, DYRK1B, FPGS, VCAM1, DPP4, NLRP3, SELP, PTPN13, RAF1, PER2, ELAVL1, FABP3, DRD2, PTPN11, MIF, CYP26A1, GRK6, NOX4, OXER1, BRAF, GALR1, CHRM5, CYP2C9, BRD2, CAPN1, APEX1, IL1B, CHRM2, MAPK8, CREBBP, WEE1, CDK5R1, PIK3CA, C5AR1, RARB, POLD1, MAPK10, COMT, AKR1B10, BCL2A1, ALOX5, PRKCA, CPB1, CD38, MAP3K7, ADRB2, ADA, RPS6KB1, PPARG, MKNK1, TTR, S1PR3, SLC46A1, PTPRC, CPT1B, KDM3A, HTR6, PTGFR, NR5A1, HPRT1, CAPN2, SLC28A3, DNMT1, MPG, PTP4A1, PI4KB, PARP1, CCKBR, STAT1, RARG, PDE10A, TRPA1, DCTPP1, SSTR2, HTR1A, ST6GAL1, MKNK2, SQLE, HSD11B1, KDM4C, CHKA, GAA, EP300, TGFBR1, CFTR, CXCR2, TAS2R31, CHRM1, RARA, CTRC, DAGLA, BTK, PPARA, PGK1, ENPEP, CHEK1, TTK, AHR, ROCK2, AKR1A1, PYGL, PFKFB3, SLC29A1, G6PD, GPR119, AKT2, CCNB2, DGAT2, ERN1, JUN, FFAR1, PDGFRB, G6PC1, HSD11B2, MAP3K14, PLK1, HCRTR2, SIRT2, OXTR, CYP24A1, SHBG, IARS1, SMO, PRSS1, IKBKE, HTR2C, PTPN2, PTP4A3, FOLH1, MAP2K1, KLK2, BCL2, LIPG, BDKRB2, CCNB3, HSPA8, KDM5A, NR1I3, LIPC, MPI, CPT1A, OPRL1, PGF, PGA5, GLI2, PTAFR, PIK3C2G, RBP4, MAPT, NR1I2, APP, CMA1, TERT, HCK, TGM2, HDAC9, TK1, STS, PPP5C, RXRB, DRD4, TACR2, PGD, MMP2, SF3B3, ESR2, SIGMAR1, BRD3, PYGM, CTSK, NPY5R, ACACA, MMP8, SOAT1, EPHA3, NMUR2, ITGAV, CALCRL, TRPM8, AHCY, TSPO, HSP90AA1, SLC2A1, ADRA2B, LDHA, SLC22A12, PDE5A, AMPD1, NEU4, PLA2G5, ERBB2, CA2, LCK, P2RY11, ADORA2B, P2RY1, AXL, EPHA5, OPRK1, HDAC4, MAPKAPK2, KCNJ1, CNR2, CASP1, ATP2A1, MCHR1, DHCR7, RET, SCN5A, AVPR1A, ADK, ADORA3, PTGS1, ECE1, ABCC1, GSK3A, ARG1, HLA-DRB1, KDM4D, NADK, ATIC, DRD3, MMP7, HDAC7, FABP4, HCAR2, IKBKB, GBA1, SELL, PARP10, HDAC8, SREBF2, HSP90AB1, EPHX1, HSPA1A, CYP3A4, STAT6, SERPINE1, GLRA1, CSNK2A2, ROCK1, CDC25A, PPM1B, CA7, SCN9A, AMY2A, GC, KDM4E, OPRD1, HSD17B1, ABCB1, HTR2B, SLC37A4, MMP14, CA14, SCD, CDC25C, AVPR2, METAP2, P2RX7, CPB2, SRD5A1, PDE2A, POLA1, AOC3, TBXAS1, MGMT, SERPINA6, SSTR1, CTNNB1, NEK2, FYN, IL2, POLB, PAM, HDAC1, PLAT, SLC6A15, EPHB4, AR, PDE4B, LANCL2, PRKCH, HPGDS, STAT3, NR3C2, TUBB1, HK2, HAO1, TACR3, ACHE, CDK2, KLK1, DHFR, AGPAT2, VEGFA, YARS1, EIF4H, ADRA1D
